Paper: PMC8956022
Source: Rummagene, which extracts columns of genes from supplementary tables. Genes are given as human symbols even where the study used another organism, and not in the table's order.

Column: v1.xml-Table_1-Abbreviation
Genes (6): MBD4 MUTYH NTHL1 OGG1 TDG UNG
